Gene lists read by software from the paper's tables and supplementary files (Rummagene). Names were converted to human gene symbols, whatever the organism studied; row order is not kept.

Genes (5): FCGR3A, FCGR3B, IL2RB, IL7R, MMP9
Column: jir-15-4087.nxml--Gene_Name
Caption: on the whole PPI network, ultimately acting as potential hub genes (Figure 5A and **Table 2**)  Five Hub Genes Identified by Centiscape 2.2FCGR3AFCGR3BIL7RIL2RBMMP9

Paper: PMC9304636
